Paper: PMC10911800
Gene lists read by software from the paper's tables and supplementary files (Rummagene). Names were converted to human gene symbols, whatever the organism studied; row order is not kept.

Column: crc-23-0341-s08.xlsx-Supplementary_Table_7-Supplementary_Table_7_List_of_SNVs_found_in_mutational_cancer_driver_genes_in_NPC268
Genes (6): CDH1, CBL, AKT1, FLT3, ARHGEF10, PMS2

Column: crc-23-0341-s09.xlsx-Supplementary_Table_8-Unnamed_1
Genes (7): TMEM216, CCDC186, MUC3A, ARHGEF18, GCSH, PDLIM3, ZNF718
